Paper: PMC5594516
Source: Rummagene, which extracts columns of genes from supplementary tables. Genes are given as human symbols even where the study used another organism, and not in the table's order.

Column: 12943_2017_719_MOESM1_ESM.docx-6-GeneSymbol
Caption: The clinical and pathological data of 387 cases of GC patients and 4**1**  Clinicopathological data of GC patients from TCGA database. Table S2 Clinicopathological data of GC patients from Tissue Microarray. Table S3 List of primers of the genes. Table S4 Correlation of LATS1 and miR-424 expression with clinicopathologic features of GC patients. Table S5 Summary of univariate and multivariate Cox regression analysis of recurrence duration. Table S6 Summary of univariate and multivariate Cox regression analysis of recurrence duration. Table S7 Identification of circRNAs sponging miR-424 in gastric cancer. Table S8 AGO2 binding sites in circLARP4 genomic region. Table S9 Correlation of circLARP4 expression with clinicopathologic characteristics of GC patients. Table S10 Summary of univariate and multivariate Cox regression analysis of overall survival duration. (DOCX 49 kb)
Genes (25): ZFR TDRD3 MTA3 XPO6 NARF DSTYK AGFG1 COX5A UHRF2 HSDL2 SRSF5 SLMAP LARP4 SMARCC1 PDE5A DNAJC5 TMCC1 PHKB NLGN4X BACH1 PLEKHM3 RERE TBCEL RBMS3 LARP4B
